Paper: PMC10090260 (part 2 of 4)
Source: Rummagene, which extracts columns of genes from supplementary tables. Genes are given as human symbols even where the study used another organism, and not in the table's order.

Column: 13205_2023_3518_MOESM2_ESM.xlsx-supplementary_Table_S2-Unnamed_10; 13205_2023_3518_MOESM2_ESM.xlsx-supplementary_Table_S2-Unnamed_23; 13205_2023_3518_MOESM2_ESM.xlsx-Supplementary_Table_S3-Unnamed_10
Genes (335): PIM1, HOXB7, MAPK14, E2F1, ASH1L, POU2F1, TLR7, NR0B2, KDM5B, HIF1A, E2F2, NFE2L2, KLF2, TFAP2A, BCLAF1, ELK3, EED, SIX1, CREB1, GNRH1, MTA1, OGG1, RARA, PPARA, ZBTB4, EGR3, BMP2, MYOD1, NKX2-5, FOXM1, LAMTOR5, JUNB, POU2F2, BHLHE40, IFNB1, TWIST1, GATA3, RUNX1T1, PDLIM7, BMP6, YBX1, PLK1, CEBPB, ESRRG, SOX10, SSTR2, PAX6, REPIN1, NR3C2, RELA, TRIM32, DOK7, RBBP5, TFAP2C, DTX1, EGFR, CTNNB1, ETS1, SP1, JAG1, CBFB, MECP2, CDKN1A, EHMT2, NR1H3, KDM4A, MEF2A, FOSB, CXADR, E2F7, APEX1, REL, PDGFA, HES5, PELP1, FOXP3, SREBF2, BCR, KDM1A, VDR, NFKB2, NR2E1, MAFB, FLI1, TEAD2, ITGB3, PCGF2, VHL, CDK4, SUV39H1, RPS6KA5, UBE2I, SKIL, MYCN, NFE2, KHSRP, GLI1, SRC, HDAC9, F2, DDX53, NR1H4, HOXA10, E2F6, ASCL2, SNAI1, PBX2, ZFP42, AKT1, SIRT1, ZEB1, FOXF2, RUNX2, HOXD10, FOXD3, PRMT5, NCOR1, FOXJ1, PAX4, TLR2, SRF, DPF2, CFTR, LIN28A, ZEB2, FOXA2, RBPJ, ELK1, NAB2, GRHL2, CTCF, FOS, SMARCA4, TTF1, KLF9, PSMD9, DNMT3B, ESR2, IRF4, FOXA1, RUNX3, MEF2C, HLF, KLF8, GATA2, MYF5, CREBBP, RELB, GATA4, DDX6, LEF1, MUC1, CEBPA, IFNG, PRKCA, CCND1, DDIT3, AGO2, IL1B, ETS2, PBX1, PITX2, TAF15, BPIFA1, ATOH8, HDAC2, MNT, EHF, HNF4A, SIRT6, STAT4, ZBTB7A, ETV4, AR, NR5A2, SUZ12, SP7, TLX1, GATA1, PKM, KLF5, BMPR1A, AHR, HMGA1, EGR2, ZBTB16, TP73, PRDM1, BRD2, IL4, EPAS1, DNMT3A, TLR4, MYOCD, TNFSF12, SOX9, AKT3, ATF4, BCL6, CEBPD, TAL1, STAT3, DNMT1, MEIS1, HNF1A, AKT2, BMI1, TCF3, IL2, NFKB1, ZIC1, MAX, HSF1, IL6, BANP, ILF2, ONECUT1, SMAD4, SMAD1, KLF3, BCL2L2, RB1, FGF21, HDAC1, NFIA, IRF3, TNF, SRSF1, TLR8, ARNT, GATA6, MYF6, PPARG, JMJD1C, KAT2B, NCOR2, MYB, THRA, PAX8, JUND, SNAI2, PTEN, ILF3, BRD7, MRTFA, TCF4, NF1, MXI1, PTPN1, ATF3, SREBF1, MYOG, SPI1, CDKN2A, RREB1, TGFB1, GRHL3, SOX4, STAT6, EGR1, HSF2, RXRA, BMPR1B, FOSL1, BRD4, POU5F1, REST, FUS, TLX3, RUNX1, SMAD2, JUN, NSUN2, NFYA, MEN1, IRF1, NFATC1, GFI1, SPRR2A, NOTCH1, KDM2B, MECOM, CDX1, NKX2-1, TCF7L2, TBX1, MMP9, DDX5, TP53, KDM2A, EP300, HEY1, ERG, MYC, YAP1, HDAC4, LMO2, NANOG, KLF4, EZH2, MBD2, XBP1, ETV5, YY1, BMP4, TH, E2F3, PAX5, MEF2D, FOXO1, SMAD3, MITF, CUX1, CAMP, LIN28B, TEAD1, STAT1, SOX2, TP63, HES1, USF1, ESR1, HDAC3, FOXO3, NFIB, HOXA9, CDX2, BRCA1, NOTCH3, EMX2, EMSY, NFATC3, NR1H2, KMT2A, SON

Column: 13205_2023_3518_MOESM2_ESM.xlsx-supplementary_Table_S2-Unnamed_15
Genes (195): PSIP1, CD302, RTN3, CANX, SCRN3, CTH, GOLIM4, SH3BGRL2, MBNL3, XPNPEP3, EXOSC6, MRPL30, CDCA7L, SMARCD2, ZNF616, CCDC88A, PARS2, NUP43, LSM11, PARN, NDUFC2, EI24, ERBB3, TMEM106C, COMMD7, RPL36A, ETFDH, UQCRC1, AHNAK, GCSH, ANK3, BANF1, UGT2B7, RIMKLA, STYX, ABHD14B, TMEM170B, MAN1A2, FBXO3, SAMD12, SKIC3, CA11, ASRGL1, SLCO4C1, CD44, GSTK1, HEXA, TSPAN12, USP13, GPAM, ATPSCKMT, BACE2, SULT1E1, EPHX2, OXCT1, TMPO, CARHSP1, DST, SPTLC3, SIVA1, GPD1L, TCN1, PREPL, PHB1, PXMP4, ACO1, SLC66A3, PLLP, GALNT4, EXOC5, ALDH7A1, RPL15, APIP, GATM, ZDHHC20, DDC, TSC22D3, RPL23A, CISD2, PDE11A, TRAK1, RPL7, AZGP1, SHMT1, ERLIN2, GALM, OSGEPL1, GLUD1, VPS41, SLC2A13, ACAT2, UBA52, SIAE, BTBD8, ATP5MC2, TBC1D8, RSRC1, AIF1L, SUPT16H, NDRG2, CYCS, TMEM97, DPY19L4, GOLM2, GGCX, UBE2W, IMMT, RPL22, FMC1, APPL1, FGF7, FAM3D, RACGAP1, MMUT, RALBP1, ADH5, FCHO2, SHISA2, FXYD2, ZFYVE9, FAABTP, RDH10, ZNF148, FGGY, SMAP1, NDUFA5, HPGD, PTGR3, ODAM, GCHFR, RBBP9, NOXO1, CCNG1, BLTP1, SSR1, EML4, MTCH2, HLTF, FAM162A, RPL31, PROS1, BPNT1, ACADSB, SLC40A1, PPM1L, PDK3, YPEL2, ATRN, STAU2, SDHD, PPA2, DDB1, SVIP, GCAT, DHCR24, GPX2, KCNE3, ANG, VAV3, MRPL49, ATP5F1C, CEP63, NEK2, PPARGC1A, ZNF664, ATP11B, TRAK2, FGFR2, GOT1, HOOK1, CHST9, CTBP1, GOLGA7, ALDH5A1, NPNT, RPL13, ZBTB41, CCDC47, LDHD, ITM2A, CCDC25, CRYBG3, SAMD13, FNBP1L, NTS, CLIP2, TAF9B, GSTM4, ALG1, EIF4B, ALDH6A1, RPL14, POLD3, HOXB13, CDC40

Column: 13205_2023_3518_MOESM2_ESM.xlsx-supplementary_Table_S2-Unnamed_18
Genes (217): NDUFA5, GPX2, MRPL49, RBBP9, RSRC1, NDUFB7, APIP, ACSM3, GCSH, GSTK1, PTGR3, TMEM170B, PREPL, BLTP1, DDC, TRAK2, SMAP1, MAN1A2, RPL7, SH3BGRL2, IMMT, SSR1, PLLP, MBNL3, GOT1, EPHX2, STAU2, SCRN3, LSM11, DHCR24, PPP1R3C, OSGEPL1, SAMD12, ALDH5A1, PPA2, ACAT2, GATM, BPNT1, RALBP1, CCDC47, ERLIN2, GPAM, GOLGA7, DPY19L4, POLD3, VAV3, LDHD, CCDC88A, ZDHHC20, ZNF664, UGT2B7, CHST9, NEK2, NMNAT3, APOC1, SLC27A5, ERBB3, NDRG2, PON3, GLUD1, PXMP4, GGCX, SDHD, PDE11A, PPARGC1A, BTBD8, RDH10, ALG1, APPL1, CEP63, GPD1L, EML4, NUP43, ZBTB41, ZNF148, PDK3, HOOK1, ALDH6A1, ODAM, SLC66A3, CD44, FGF7, HLTF, STYX, AZGP1, RPL23A, ABHD14B, CAPNS2, UBE2W, AIF1L, ETFDH, VPS41, PARS2, FAM162A, TRAK1, OXCT1, MMUT, ANG, RACGAP1, RPL36A, CYP2C18, CLIP2, HOXB13, NOXO1, ATRN, RTN3, ACO1, SLC2A13, SHMT1, ATP5F1C, FAM3D, ZFYVE9, CA11, RERG, PPM1L, MTCH2, HEXA, GCHFR, EXOSC6, CANX, ITM2A, FNBP1L, CD302, UBA52, PIGK, SUPT16H, ADH5, UQCRC1, SKIC3, ADRA2C, GCAT, FGFR2, PARN, GALNT4, SIVA1, YPEL2, GCOM1, BACE2, GALM, TMEM97, TCN1, SLCO4C1, COMMD7, ALKBH7, FCHO2, CARHSP1, CCNG1, TSC22D3, SVIP, GSTM4, SULT1E1, CTBP1, ATP11B, CDCA7L, CDC40, GOLM2, ATPSCKMT, CTH, TAF9B, SIAE, ZNF616, DST, PPIH, EXOC5, AHNAK, GSTM1, RPL14, EIF4B, NPNT, RPL22, FBXO3, NDUFC2, ASB9, SPTLC3, ASRGL1, RIMKLA, BANF1, TBC1D8, RPL31, CISD2, ACSS2, SAMD13, DDB1, FAABTP, GNG11, PSIP1, SPG21, CRYM, PROS1, TMEM106C, TMPO, CCDC25, NTS, ACADSB, ATP5MC2, RPL13, FXYD2, MRPL30, TSPAN12, CYCS, CHID1, USP13, XPNPEP3, PHB1, CSTA, AKR7A3, FGGY, EI24, RPL15, ALDH7A1, ANK3, GOLIM4, SHISA2, SMARCD2, KCNE3, SLC40A1, HPGD

Column: 13205_2023_3518_MOESM2_ESM.xlsx-supplementary_Table_S2-Unnamed_21
Genes (183): NR1H3, SP1, HNF4A, KLF11, TCF3, FOXA1, FOXM1, NR2F1, NR2F2, GATA6, TFAP2C, SNAI2, TP63, UBTF, GLI2, RORB, REPIN1, ESR1, ETS1, SND1, EGR1, RELA, ELK1, MEF2A, CEBPE, IRF8, CREB1, PURA, PLAU, FOXL1, RELB, SRF, MYOD1, NFE2L2, E2F1, SP3, ZNF281, MZF1, TWIST2, SMAD4, STAT3, ETS2, RXRA, SREBF2, MAPK14, USF1, FOXD1, ATF1, PITX1, CTNNB1, SNAI1, CBFB, KLF5, PPARG, RUNX1, CRTC3, ZNF148, PGR, JUN, WT1, NFIC, PCBP1, HDAC4, SOX2, PRDM1, PPARD, NR2C2, MAFB, HMGA1, SPIB, ELF3, NCOA1, KLF13, NR1H2, IKBKB, SMARCA2, RBPJ, MYB, STAT5B, ETV4, MIB2, BRCA1, POU2F1, NFYA, SAMD9L, E2F6, NFIA, ZFHX3, LTF, CRTC1, IRF2, NR5A2, CTCF, RUNX2, GABPA, HDAC1, FOS, FOXF2, CUX1, SP4, ZBTB16, TEAD4, FOXC1, HNF1A, MYCN, LEF1, NFIL3, POU3F1, ZNF354C, CRX, YBX1, SREBF1, NFKB1, GFI1, MITF, BCL6, TBP, AHR, FOXA2, ELK4, IRF1, APEX1, NKX3-1, GATA3, FOXO3, SMARCA4, HIF1A, JUND, TCF4, CACYBP, CREM, HOXD9, HIVEP1, POU2F2, DDIT3, ZBTB7A, MAX, CEBPB, MTF1, TFAP2A, HDAC2, ARNT, TEAD1, YY1, TP53, NF1, NR1I2, ATF6, ATF4, TWIST1, CEBPD, STAT1, JDP2, PITX2, ERG, THRA, POU5F1, THRB, IRF7, CDX2, RARA, TEAD2, HOXA5, VDR, MYC, CBX5, HINFP, NFATC2, MYOG, PPARA, NME2, GATA2, XBP1, POU3F2, KLF4, SPI1, E2F4, EZH2, MXI1, ATF2, USF2, IKZF1, NR3C1

Column: 13205_2023_3518_MOESM2_ESM.xlsx-Supplementary_Table_S3-Unnamed_2
Genes (439): NCK1, IL6R, CES1, PTGR2, HHIPL1, USP18, SPRY4, UBE2V2, CTNNAL1, RNF122, GPR141, PTER, USP45, RIGI, TEX15, GNPDA2, SOCS3, IFI6, HAT1, PLOD2, SLC39A8, KRT222, SNAPC1, SERPINB1, BPGM, TTC39B, SP140L, ZFP28, IL7R, TUBB3, TIGD2, DRAM1, PLEKHG7, TGM1, LIG4, IL1RAP, GREM1, RASSF9, DUSP8, GTF2H2C, KIN, DUSP4, FGA, SAMD9L, POLR3G, MAP2K1, PTPN12, ISG15, IFI16, EIF1AY, ZNF277, PARP14, PTGS2, SSX2IP, HLA-F, CDH11, NUP54, LTB, PHF3, CXCL5, TRIM6-TRIM34, ZNF792, XDH, CXCL2, SAMHD1, TMEM106B, FAM111B, TGM2, PODXL, UBE2W, HSD17B2, LOX, SAT1, MMP1, TRIM25, EHD1, SETDB2, MAP2, GRAMD1B, BATF2, PSMB9, C2CD4C, CNGB1, IKBKE, NFYB, LCN2, DTX3L, TBC1D31, INTS6, MAP9, NFKBIZ, PNPT1, ZNF184, HACE1, KYAT3, PDGFB, SLC25A37, KYNU, NCOA7, APOL6, S100A9, CXCL16, GPR176, LIF, FILIP1, SEMA3A, MIX23, TNIP1, ITGA5, LRIF1, IRAK2, P2RY6, RSBN1L, RELT, CDH1, LEPR, SLC6A14, PLAU, SMC3, MORC3, PLA2G4C, TAF1A, IFI27, HBEGF, PARP9, PPAT, DNAJC2, HERC5, ASB2, KCNJ2, OASL, ASS1, MYZAP, UPK2, CCDC18, DUOX2, IFIT5, OSBP2, DNAJC25, NUDCD1, ADAR, MSANTD3-TMEFF1, MOB4, UBA6, AREG, ESF1, PAK1IP1, STAT5A, SGO1, MTERF3, CTSS, VNN1, THEMIS2, DDX28, HYAL1, CLEC4E, ZBED2, SPRR1A, LAMP3, EPSTI1, TUBA1C, FGB, CASP10, GBP3, RPL22L1, WNT7A, RHCG, RBP7, C5, USP16, CCL20, NUCB2, SP110, OAS2, PTPRE, LENG9, STAT2, THOC2, ZNF430, IPMK, MMP10, IRF9, PRIM1, PRPF40A, TNF, CENPQ, PRELID2, ITGB2, ZC3H15, BID, ZNF169, ZC3H12C, RHOV, TC2N, S100P, CYP27B1, BMP2, CHST2, UTP15, SP100, KRT6B, HIF1A, TNFRSF21, PDK4, IFNGR1, NFKBIA, TEX9, TAF1D, IFIT3, CHORDC1, E2F5, IFIT1, HLTF, U2SURP, POLK, ANKRD12, STAT1, IRF7, MMP16, IFI44, STAT4, GTPBP10, NBPF14, ZNF518B, S100A7, SSB, MNS1, CPNE3, VTA1, STOML1, TRIML2, DKK1, MSLN, TRDMT1, FBXW7, ZMYM2, SLPI, PSMG4, SGPP2, TDRD7, PRDM1, C3, EFNA1, NEDD9, KLHL23, HELZ2, CFH, IL1B, EIF2AK2, USP53, LRG1, IQGAP2, RELB, ICAM1, TNFSF14, PLEKHA4, MMP13, P4HA1, TUBA1A, MYNN, EIF3J, TRIM14, C1R, TNFSF15, POU2F2, LGALS3BP, MYPN, HERC6, RECK, MAP3K8, IFIH1, CASP8AP2, CXCL12, PTGER2, COPS2, BMP2K, SBNO2, UBLCP1, IL32, FYB1, PPIG, PCMTD1, MAFF, EPB41L3, ERAP2, CSGALNACT1, ZCCHC7, FKBP14, CCDC91, CWC22, BIK, EBAG9, IFIT2, ADAMTS6, MRPL42, RAET1L, BRIX1, FGG, SNAP25, DENND4A, CXCL8, TBCA, SRFBP1, KCNH2, MUC21, DEK, IL1A, CEBPZ, PLAT, PARP10, BCL3, OAS3, RPF1, STC1, RND1, SLC2A6, LYPLAL1, HSPE1-MOB4, ASIC1, CEP70, SAA1, LGALS9, PDLIM5, S100A8, TNFAIP6, GLCE, ITGB3, PAIP2, UQCRB, PRPF39, NAMPT, SAMD9, KCTD6, SMARCAD1, ZNHIT6, AOX1, CCL5, INHBA, HAUS3, RHOF, S100A12, HAS2, CXCL6, AASDHPPT, KRCC1, KATNBL1, EDN1, BIRC3, SUB1, EAF2, UCHL5, MYEOV, PDS5B, IER3, CEP63, MIOS, TM4SF20, SMC6, SYT1, SMIM11, PARP12, CXCL3, MASTL, SERPINI1, ZBTB6, PLSCR1, SUCLA2, GBP1, RPAP3, ZC3H12A, SERPINB4, TNC, ZSWIM4, HEPHL1, ERI2, SLF1, CMPK2, NOD2, APOL1, TMEM67, TNFAIP1, CFB, OLR1, TNFAIP3, DDX60, GPCPD1, FOSL1, WBP4, IL6, SMARCA1, ZNF92, RNF5, EREG, SOD2, SMARCA5, IFITM3, COL8A1, IFITM1, CORO1A, USO1, B2M, ZP3, CXCL1, NRCAM, ZNF326, SERPINA3, FAM13B, TDRD3, TRIM47, ZNF680, KRT75, ANGPTL4, RPS6KL1, TYMP, GBP2, TNFAIP2, NMI, NFKB2, PSIP1, TMEM267, CETN3, HLA-B, IRAK3, KTN1, BCL2A1, C1S, POLI, PLAUR, MMD, ZNF519, C1QTNF1, OTUB2, PLA2G4A, GCA, NKX3-1, LIN28B, STK17A, FAM167A, MX1

Column: 13205_2023_3518_MOESM2_ESM.xlsx-Supplementary_Table_S3-Unnamed_5
Genes (510): NOSTRIN, RHOV, HAUS3, SAMD9, CTSS, IKBKE, ITGB3, NCCRP1, LIF, GBP3, LRRC49, OAS1, ESF1, RPAP3, ANGPTL4, XDH, CWH43, LENG9, SMARCA5, MARCO, CRYZL1, POLI, PSIP1, IFI44, PDS5B, FEZ1, SLC28A3, ASS1, IQGAP2, WNT7A, COL8A1, PDK4, DNAI4, RECK, PTGR2, C1R, IFIT2, C3, CEP70, SLC39A8, IL6, SGPP2, TLCD1, ARHGAP25, NCK1, NUP54, NCOA7, MIX23, PTER, LAMP3, TYMP, WBP4, RBP7, GBP1, PHF11, IGFL1, ZC3H12A, LYSMD2, MRGPRX3, TUBA1C, GLCE, USP53, EHF, NEDD9, S100A9, FAM111B, MX1, E2F5, LYPLAL1, MMP10, FKBP14, IFITM2, FAM167A, CWC22, NBPF14, C2CD4C, BIVM-ERCC5, BID, CSGALNACT1, DUOXA2, TIGD2, SP100, GNPDA2, SPRR1A, UBE2W, FGA, CDC42EP2, BCL3, CXCL16, HSH2D, RPL22L1, PRDM1, IRAK2, KRT6B, USP45, ZNHIT6, POU2F2, IFI6, IFIT1, MYNN, ATP12A, FBXW10B, IL7R, STAT1, IL32, P2RY6, SEMA3A, PDZK1IP1, MYEOV, SBNO2, SLC13A5, GCA, STOML1, KCNJ2, PPAT, SNAPC1, IRF7, IFITM1, VNN1, CIMAP1B, UGT1A7, HLTF, ITGA5, PSMG4, TBCA, PTPN12, SMARCAD1, HAT1, INHBA, RUMY2, ISG15, LIG4, HACE1, BIRC3, KLHL23, HYAL1, CASP8AP2, NFKBIZ, ANXA9, OASL, TRDMT1, KYNU, STAT4, ADAM8, RIGI, ICAM1, TGM5, TEX15, TRIM14, IL1B, CENPQ, TMEM171, N4BP3, ZNF326, MMP1, SMC6, CDH1, CXCL8, SMARCA1, IL1RAP, LAP3, UBE2V2, MYPN, MAP3K8, C5, PTGS2, NUDCD1, STAT2, ZFP28, SPRR2A, S100A12, CEP290, OSBP2, TEX9, BBIP1, PI3, PIBF1, BATF2, SAMD9L, BCL2A1, BIK, SLITRK6, ADAR, MMD, IFIT3, TGM2, RHCG, EFCAB7, KCTD6, BLZF1, IRAK3, TRIM6-TRIM34, HSD17B2, TATDN1, KRT24, FGB, RND1, PNPT1, IFI35, PLEKHA4, RASSF9, UPK2, SRFBP1, ZC3H12C, VTA1, RPS6KL1, SERPINB1, COPS2, CYP27B1, DUOX2, SLAMF9, IFI27, TNFSF15, IL33, CCDC24, TNIP1, PTGER2, SLC25A37, GBP2, TNFAIP3, UQCRB, PLOD2, SP140L, REC8, NRCAM, PRSS3, SUB1, RELB, PLAUR, NOD2, SNAP25, CCDC91, SAA1, BPGM, THNSL1, C1QTNF1, PTPRE, CCL5, EFNA1, USP16, EIF1AY, HEPHL1, KTN1, STC1, IFIH1, TAF1A, DDX60L, SLC6A14, C1S, IFNGR1, MORC3, RHOF, ALG11, PLSCR1, B4GALNT2, ASB2, CASP10, IER3, ZNF792, TNC, TRIML2, SPMIP8, SERHL2, UBLCP1, ZNF277, OLR1, PHF3, GTF2H2C, SPRR2D, CHST2, NKX3-1, GPR141, SERPINB4, CLEC4E, FLRT3, BRIX1, USO1, DRAM1, ZNF680, EHD1, EIF3J, RNF122, DDX28, TRIM34, USP18, ANKRD12, SMC3, FAM133B, ZNF518B, DUSP4, CXCL3, S100A7, ZBTB6, MMP13, MAP2, KCNH2, ERAP2, HHIPL1, SAT1, MASTL, SAMHD1, PARP9, ZP3, PARP14, IFT81, PODXL, AREG, DNAJC25, GBP5, PDLIM5, ZNF530, EREG, ZMYM2, GSAP, NUP62CL, NFKBIA, TNFSF14, DEK, ZBED2, KRT222, EPSTI1, ZNF519, SSB, PLAT, NFKB2, ITGB2, ZNF624, SOD2, RELT, S100P, SSX2IP, AOX1, APOL1, PIGK, HIF1A, PRPF40A, IZUMO4, B2M, DKK1, HBEGF, IPMK, MAFF, TDRD7, ZFP57, DENND4A, KRABD5, SUCLA2, TTC39B, CES1, TUBB3, CETN3, PLA2G4A, PARP10, CMPK2, ZCCHC7, UBE2L6, TNFAIP6, OAS2, CP, SOCS3, PID1, TAF1D, PRELID2, STEAP1, TMEM67, ZSWIM4, SP110, RBP4, GPCPD1, PAK1IP1, CSF3, STK17A, CRCT1, NAMPT, PSMB9, ZNF169, RPF1, CORO1A, EBAG9, TGM1, RAET1L, CFH, TC2N, KRCC1, UBA6, U2SURP, SPRR2E, ADAMTS6, CCDC18, TNFAIP2, IL1A, CTNNAL1, IFI16, SAA2, IFITM3, APOL6, TRIM25, RSBN1L, ZMYM5, MRPL42, EPB41L3, TNF, NUCB2, SERPINI1, CXCL6, POLR3G, CNGB1, MUC21, PLA2G4C, SPRY4, HORMAD1, POLK, GPR176, GREM1, HERC6, HLA-B, ZG16B, CXCL2, DDX60, PLEKHG7, EDN1, ARHGAP24, PRIM1, PARP12, BMP2, CHORDC1, CXCL5, HLA-F, BST2, SETDB2, ZNF184, OTUB2, EIF2AK2, MNS1, MSLN, FILIP1, P4HA1, AASDHPPT, SERPINA3, PCMTD1, SLC2A6, SERPINB7, CXCL1, ERI2, DNAJC2, TDRD3, SNX14, UCHL5, XRCC4, ADRB2, LEPR, ALOX15B, FGG, ZSCAN30, HERC5, FBXW7, RNF5, NMI, PPIG, NFYB, CFB, ZNF430, SLPI, GRAMD1B, PAIP2, TUBA1A, LGALS9, KRT23, IRF9, CEBPZ, LRG1, CSF2, KIN, GTPBP10, MAP9, LGALS3BP, OAS3, CCL20, KRT75, LIN28B, INTS6, UTP15, LCN2, SULT2B1, IFIT5, MIOS, ZNF92, LTB, TM4SF20, ELAC1, EAF2, ZC3H15, LOX, HAS2, DUSP8, PRPF39, TMEM106B, FOSL1, PGLYRP4, THOC2, S100A8, PLAU, CEP63, DTX3L, TRIM47, SYT1, PDGFB, STAT5A, TIGD7, G0S2

Column: 13205_2023_3518_MOESM2_ESM.xlsx-Supplementary_Table_S3-Unnamed_8
Genes (290): PGR, FOXP2, NCOR1, JUN, IRF9, TEAD2, KLF13, ATF3, SP3, GTF2I, ZEB2, IRF8, TEAD4, MYCN, RORB, KLF11, RREB1, STAT6, HLF, CPEB1, RELA, RELB, POU3F1, STAT3, ZBTB7A, PPARA, HIVEP1, MYB, ASCL1, ATF4, NFATC2, E2F4, TFAP2C, ZNF148, PITX1, ZFP36L2, STAT2, ETS1, FOXQ1, HOXA5, CEBPB, MSC, FOXL1, NFATC1, NCOA3, STAT5B, HIF1A, GLI2, HDAC2, MTF1, HES1, HNF1A, RUNX2, CDX1, AHR, MTA1, NFIA, SND1, ING4, SFPQ, MYBL1, SP2, SOX2, SMARCA4, SOX4, ELK1, HDAC9, NR3C2, SIRT1, AHRR, ZFHX3, VDR, PIAS1, ETV4, MAZ, REPIN1, GFI1, SREBF1, HSF2, EIF4EBP1, HDAC4, CIITA, BRCA1, PRDM1, REL, PPARG, PAX5, NFATC3, TCF7L2, TCF3, RBMXL1, SMARCA2, HSF1, CTNNB1, KLF5, JUND, NFE2L1, RBPJ, HIVEP2, TWIST1, NFKB1, TP63, FOXO4, HDGF, MZF1, HNRNPK, NANOG, NFE2L2, CREM, PCBP1, ERG, MAX, CDX2, HOXA10, SRF, HEY1, GATA6, SPI1, RXRA, HOXA1, NR3C1, PGRMC2, IKZF1, NFKBIA, SNAI1, FOXA1, HNF4A, CREB5, CLOCK, NR1H4, REST, GATA3, ATF1, TFCP2, SPDEF, FOXO1, POU5F1, YBX1, IRF7, MYOD1, MXI1, FOS, LEF1, TP53INP1, THRA, ARNT, HIPK2, SREBF2, IKBKB, MYC, PML, TP53INP2, ELF3, NFKB2, YY1, NR1H2, SP1, ZNF382, RB1, NCOA1, SNAI2, CBX5, CRX, PBX1, MIB2, SMAD4, E2F1, NR4A2, EP300, HOXA11, ESR2, MAFB, NKX3-1, ZNF354C, MYOG, PITX2, PARP16, UBTF, HOXD9, NR0B2, MSX2, JUNB, SAMD9L, ELK4, FOXA2, APC, ZBTB16, DNMT1, CEBPA, RFX1, CEBPD, USF1, TP53, MSX1, PURA, FOXO3, HDAC1, BCL6, POU2F2, CREBBP, RBMX, TBP, DDIT3, PLAU, KLF6, NR2F1, GLI1, SALL4, STAT4, STAT1, IRF1, RARA, NFYA, ZFP36, FOSL2, SMAD3, ATF2, POU2F1, NR2C2, TEAD1, MAF, SP4, NR4A1, ESR1, NFIL3, MITF, THRB, CBFB, KAT2B, CTCF, HINFP, NR5A2, FOXF2, RUNX1, FOXC1, MAPK14, OTX2, LMO2, NFATC2IP, CREB1, XBP1, MEF2A, TFAP2A, TWIST2, APEX1, NME2, NF1, KLF8, TCF4, HMGA1, LTF, NFIC, GABPA, WT1, TP53BP2, CRTC3, IRF2, RUNX1T1, GATA2, HDAC7, PLAG1, ILF3, EGR1, ZNF281, CACYBP, PARP1, NR1I2, EZH2, PPARD, FOXM1, SPIB, CEBPE, NPM1, USF2, ETS2, NR1H3, KLF4, EGR2, E2F6, PAX6, JDP2, CRTC1, SOX9, ZEB1, VHL, FOXD1, FOSL1, HNF1B, RELN, FLI1

Column: 13205_2023_3518_MOESM2_ESM.xlsx-Supplementary_Table_S3-Unnamed_15
Genes (190): GCNT4, PLCXD2, SPTLC3, GPNMB, CCDC121, MAP7D2, TAGLN, CASD1, STK32A, PRKACB, BMP4, PRRT2, TCF4, SOX6, ENPP5, PHTF2, NPAS1, MAMDC2, COL1A1, TAGLN2, RAB15, OLFML2A, LGI3, SLC9A9, MBOAT1, KLHL21, EPHA4, CACNB4, SEMA6D, SPRED3, LOXL4, TLL2, NUPR1, ADCY5, PRODH, MANEA, PILRB, PRSS16, ADCY1, CLDN23, ZBTB7C, CCDC15, NT5DC2, EXTL2, SERTAD4, SPATA6, FAM110A, PRR15, GXYLT1, CENPP, YAE1, NLGN3, LY6D, IL6R, PDK4, ZNF273, ZNF488, FPGT, ARHGEF6, MN1, RAB43, CENPA, RTN4R, RO60, AHNAK2, TP53INP1, FRY, CD36, NEU1, PBLD, FAM161B, NR1D2, PLA2G4C, NUDT13, CXXC5, FAM13C, KRT4, FRAT1, MAOB, ZXDA, NPTX1, MYO3B, CAMKK1, NHLH2, PPARGC1A, KLHL13, RAB30, SYDE2, NANOS1, ANKMY1, ZNF324B, CMYA5, FAM131B, ELAVL2, EYA1, PRRT3, TSC22D3, HSD17B3, PROS1, GULP1, IRF2BPL, SYNE1, SENP8, PDE5A, EAF2, SEMA3E, BBOX1, HMGN5, VIPR1, ADPRH, DUSP10, TFCP2L1, SLC27A6, NID1, WDR81, MAF, ALDH3A1, MPP2, STX1B, TMT1A, CEP44, CHAC1, MAFB, PVRIG, PRADC1, SNAI3, MYLK, DLL4, YPEL1, BLNK, PCDHAC1, POLE2, FOXN1, SCN2B, POU2AF1, MAN1C1, CLCA2, RGCC, PCDH7, CDKN2C, BMP7, EEIG1, LIMCH1, CXCL14, ITGA11, PALM2AKAP2, RBM20, CREG2, TSPAN10, CTSH, SMPD1, CYP4F3, FNIP2, FAM171B, LCA5, FGF1, RAP1GAP, TCN1, CEMP1, DTD2, MAP3K14, ZNF566, CD86, PCDHA12, FOXO1, APBA1, KRT15, HPGD, CILP2, CYRIA, KLHL4, IYD, RPL21, PBX1, AMDHD2, DDIT3, FBLN2, PLA2G4F, PADI3, FLCN, RAB26, TGFB3, WNT9A, BEX2, ABHD14A-ACY1, THBD, PTPRZ1, VAV3, MME, MCOLN3

Column: 13205_2023_3518_MOESM2_ESM.xlsx-Supplementary_Table_S3-Unnamed_18
Genes (238): BEX2, CDKN2C, ZNF718, TCN1, FAM131B, IRF2BPL, GHR, GGN, MME, DUSP10, ZNF273, BBOX1, MAP7D2, CCDC60, MYLK, MN1, PHTF2, EEIG1, LOXL4, IRAG2, KLHL21, VAV3, RETREG1, SELENOP, PWWP3B, SNAI3, NID1, ZNF488, FPGT, PRODH, TNNI2, BLNK, SPRED3, AMDHD2, SCNN1B, RO60, EGFL6, ZXDA, RAB43, GXYLT1, ADCY1, NUDT13, SEMA3E, CILP2, FBLN2, SYTL5, MAN1C1, PBX1, THBD, NUPR1, NECAB2, PRSS16, EPHA4, NT5DC2, PCDHA12, MAP3K14, CDH10, MAF, RAB26, ANKAR, MXRA5, VTCN1, GCNT4, SLAMF7, RAB30, MBOAT1, RBM20, SEMA6D, DLL4, JRK, APC2, TP53AIP1, ADCY5, LCA5, NPAS1, APOD, SLC9A9, APBA1, SYDE2, SPTLC3, CXCL14, OLFML2A, CCDC126, SLF2, KRT15, CAMKK1, FMO5, CASD1, CCDC15, SYNE1, FRY, LGI3, CTSH, PROS1, OSGIN1, FAM161B, MAMDC2, HMGN5, PDE5A, KLHL4, SYT16, FAM171B, EYA1, ENPP5, FAM161A, CENPP, FBXW9, HPGD, NR1D2, CEMP1, MANEA, CXXC5, PKD1L2, RAP1GAP, PCDH7, PTPRZ1, CARF, WDR81, TSC22D3, COL1A1, GULP1, NLGN3, STON1, ARHGEF6, CMYA5, NPTX1, RPL21, MYO3B, TCF4, YPEL1, RTN4R, CLCA2, COL11A2, ALDH3A1, ADAM23, CREG2, TMT1A, NANOS1, COL20A1, CD86, CD36, MPP2, CYP4F3, POLE2, SOX6, SLITRK6, EAF2, CCDC121, ABHD14A-ACY1, ZNF324B, PPARGC1A, CAPS, NEU1, FAM110A, SLC26A1, PDK4, UAP1L1, LY6D, KRT4, GPNMB, FRAT1, SGO1, TFCP2L1, FOXO1, CHAC1, PRRT3, PVRIG, FOXN1, SLC27A6, ATG9B, SPATA6, PLA2G4F, SMPD1, EFCAB7, PILRB, FNIP2, DBP, HSD17B3, POU2AF1, MFNG, IL6R, STX1B, FLCN, SERTAD4, AHNAK2, PRKACB, SCN2B, ELAVL2, PADI3, PLA2G4C, ZNF575, FAM13C, BMP7, PALM2AKAP2, TMEM60, ITGA11, KLHL13, TP53INP1, VIPR1, TGFB3, NHLH2, BMP4, CENPA, EXTL2, CACNB4, ZGLP1, PBLD, CYRIA, ZNF566, CCDC78, SCNN1D, FAM86B1, PLCXD2, CCDC138, MUC5AC, TAGLN, FGF1, ANKMY1, TLL2, CLDN23, KPRP, MAOB, IYD, ADPRH, MCOLN3, ZBTB7C, PRRT2, RAB15, LIMCH1, MCF2, TSPAN10, PRR15, DDIT3, SENP8, DYSF, PCDHAC1, STK32A, WNT9A

Column: 13205_2023_3518_MOESM2_ESM.xlsx-Supplementary_Table_S3-Unnamed_21
Genes (203): GTF2I, HNRNPK, PCBP1, IRF2, TP53, KLF11, HNF4A, SIRT1, CREB1, SMAD3, SREBF2, CTCF, PURA, KLF2, SPIB, RREB1, HOXD9, CBX5, ETS1, EP300, ARNT, CREM, TRERF1, USF2, PITX1, GLI2, ESR1, UBTF, ZNF148, REST, SNAI1, FOS, RB1, TCF4, RBPJ, RELA, FOXF2, TBP, PPARA, PITX2, MIB2, ETS2, NR0B1, RELB, RXRA, IRF1, SP4, SREBF1, STAT6, HSF1, TEAD1, BCL6, ELK4, RORB, STAT5B, SP3, FOXD1, CPEB1, SPI1, THRB, CRX, NFYA, MZF1, CIITA, NR1I2, FOXC1, GLI1, NFIL3, FOXA1, GABPA, LTF, EGR1, TFAP2A, ATF1, MITF, TEAD2, ZBTB7A, MYCN, RUNX2, PRDM1, ZNF281, ATF6, MXI1, E2F4, NFE2L1, KLF4, JDP2, ATF2, PBX1, ZFHX3, CEBPD, SOX2, RUNX3, EIF4EBP1, SMAD4, NR1H2, MYOG, PLAU, YY1, GATA2, HDAC2, IRF8, USF1, GATA3, ETV4, KLF13, CBFB, NR4A2, MEN1, TFAP2C, BRCA1, ESR2, REL, ATF3, POU2F2, PLAG1, CEBPE, PPARG, HMGA1, ERG, NFATC3, ELF3, ELK1, NR1H3, PML, MAX, POU2F1, ATF4, NR5A2, NCOA1, NR3C1, TEAD4, JUND, SND1, PAX6, MAFB, APEX1, NFYB, REPIN1, PGR, KLF5, RUNX1, HNF1A, HOXA5, SMARCA2, MYOD1, SP1, EPAS1, NFKB1, VDR, RFX1, GFI1, MYBL2, POU3F2, SRF, FOXO3, LEF1, STAT3, IRF7, VHL, JUN, CEBPB, MTF1, NKX3-1, SOX9, CRTC3, WT1, PPARD, NFIA, CRTC1, POU5F1, THRA, ZNF354C, MEF2A, HIF1A, AHR, POU3F1, XBP1, IKZF1, E2F1, HLF, NFIC, NFATC2, SNAI2, FOXM1, SAMD9L, GATA6, HIVEP1, TP63, MYB, E2F6, STAT1, MAPK14, NFE2L2, PARP1, HINFP, ZBTB16, CACYBP, FOXL1, TCF3, MYC, RARA, NR2F1

Column: 13205_2023_3518_MOESM2_ESM.xlsx-Supplementary_Table_S3-Unnamed_23
Genes (333): MNT, BMP6, TLR7, RBPJ, ETS1, EMSY, SOX4, ATF4, CDKN1A, BCR, MXI1, TAL1, SP7, MMP9, JAG1, DTX1, DDX5, SOX10, CUX1, STAT4, IL1B, LEF1, RELB, PPARG, HEY1, EHMT2, MAPK14, GLI1, NR2E1, TEAD2, TBX1, BRD7, BPIFA1, ETS2, POU5F1, FOXA1, RXRA, ESR1, CAMP, JUN, RBBP5, IL2, TNF, DOK7, HNF1A, MEF2C, NR1H2, MUC1, HOXD10, HDAC4, TTF1, NCOR2, CXADR, CTCF, EGFR, SOX2, RARA, E2F1, EZH2, KLF3, CCND1, DDX6, MECOM, HDAC2, TGFB1, LIN28A, TCF3, SREBF2, KLF4, ZIC1, CEBPA, AHR, MTA1, KLF8, BRD4, JUNB, SMAD3, BCL6, PCGF2, GATA1, SRC, STAT1, POU2F1, PTEN, AR, NR0B2, REST, NR1H4, MAX, MECP2, EMX2, HIF1A, YBX1, RPS6KA5, NFE2L2, STAT6, FOXD3, LIN28B, MRTFA, SNAI2, CFTR, HOXB7, RELA, TFAP2A, HLF, PELP1, VHL, CREBBP, EHF, GATA2, PAX5, ZFP42, CDKN2A, PTPN1, TP73, KDM2A, REPIN1, ERG, CDK4, NSUN2, APEX1, TLR8, NFKB2, TEAD1, BRCA1, HMGA1, ONECUT1, SNAI1, NFATC1, PSMD9, SUZ12, PDGFA, PAX8, PRMT5, HDAC9, SMAD2, PBX2, NF1, IFNG, FOSL1, FOXJ1, NR3C2, BHLHE40, IFNB1, PRDM1, NKX2-5, KDM5B, DNMT3B, EGR1, FOXO3, ATOH8, MYOCD, ELK3, NR1H3, SSTR2, BMI1, CDX2, E2F3, KLF5, IRF4, ZEB2, NFE2, RUNX1T1, AKT2, BCLAF1, YY1, TCF4, NFKB1, TH, E2F2, NFYA, ETV4, F2, PRKCA, ASH1L, NKX2-1, PKM, LAMTOR5, ATF3, EGR2, MBD2, SRSF1, SMAD1, POU2F2, RUNX1, ETV5, GATA4, LMO2, HSF2, CTNNB1, JMJD1C, STAT3, PITX2, TNFSF12, MYOG, SRF, TAF15, HES1, MYB, FOXO1, HDAC1, NFATC3, RREB1, SPRR2A, CBFB, ZBTB16, FGF21, KDM1A, HES5, RB1, PLK1, DDIT3, PIM1, BMP2, IRF1, MYC, TWIST1, CREB1, AKT1, DDX53, SMAD4, FOS, ILF3, CEBPB, FUS, PAX4, KLF9, BMPR1B, HOXA10, MEF2A, KDM4A, PPARA, SOX9, PBX1, E2F7, FOXA2, TLR2, FOXF2, GATA6, MEIS1, FOXM1, MYF6, EED, SIRT6, KMT2A, SP1, BMPR1A, GATA3, THRA, CDX1, GRHL3, YAP1, DPF2, NOTCH3, SIRT1, DNMT3A, ILF2, IL4, AKT3, SPI1, JUND, UBE2I, BMP4, E2F6, TLR4, BANP, KLF2, ESRRG, MYF5, ARNT, NANOG, GFI1, RUNX2, IRF3, GNRH1, SON, BCL2L2, HOXA9, IL6, REL, NAB2, PAX6, PDLIM7, NCOR1, VDR, USF1, ITGB3, OGG1, TLX1, TP63, GRHL2, NFIB, TP53, HNF4A, NFIA, NOTCH1, HSF1, BRD2, HDAC3, MYOD1, EPAS1, SUV39H1, MAFB, FLI1, TLX3, ESR2, KAT2B, MITF, MYCN, RUNX3, EGR3, ZBTB4, EP300, AGO2, SIX1, ZEB1, CEBPD, SREBF1, XBP1, ZBTB7A, DNMT1, SMARCA4, FOSB, FOXP3, KHSRP, TRIM32, ASCL2, KDM2B, MEN1, NR5A2, TCF7L2, TFAP2C, ELK1

Column: 13205_2023_3518_MOESM2_ESM.xlsx-Supplementary_Table_S7-Unnamed_2
Genes (7): JUN, NFKB1, PRDM1, KLF4, STAT1, FOS, EGR1

Column: 13205_2023_3518_MOESM2_ESM.xlsx-Supplementary_Table_S7-Unnamed_3
Genes (285): STAT6, SOX9, RELA, CEBPA, EED, IRF3, GLI1, MXI1, STAT3, MEF2C, SP7, KAT2B, GATA4, TAL1, BCLAF1, ZEB1, AGO2, NFKB1, CDK4, NFATC3, HOXA9, KDM4A, ETV5, RUNX1T1, E2F6, BRD7, MBD2, NCOR1, BANP, KDM2A, MYF6, HDAC1, DNMT3B, MECOM, FOXF2, GRHL2, TP63, E2F3, STAT1, BRD2, BCL2L2, REPIN1, BCL6, KHSRP, IL1B, MYF5, RPS6KA5, TEAD2, F2, ERG, JUN, TLX3, SRF, AKT3, AKT2, VHL, IFNG, PAX4, PRKCA, IL6, TWIST1, SPI1, DDX5, JAG1, AKT1, TRIM32, FOSL1, ZBTB4, SP1, LMO2, KLF4, SOX2, TEAD1, ZBTB7A, FOXO3, SMAD2, REST, JUNB, MITF, CBFB, TNF, CEBPB, FOXP3, CREB1, MYB, RUNX2, NR1H4, MRTFA, HIF1A, SUZ12, KLF5, FLI1, GATA6, NFE2, JMJD1C, ZFP42, BMP6, TLX1, MTA1, RARA, KLF3, BMP4, TAF15, VDR, NFIA, GRHL3, GATA3, NR1H2, SREBF1, ARNT, EGFR, ELK1, E2F2, GATA2, PRDM1, BRCA1, PKM, HDAC2, DDX53, HES1, PDLIM7, ASCL2, DPF2, MYOG, ESR1, NR5A2, BMPR1B, MUC1, TH, CTNNB1, RUNX3, NFE2L2, GATA1, KLF8, CDX2, REL, MNT, PCGF2, JUND, RELB, DTX1, PAX8, CUX1, PITX2, EHF, ZIC1, MAPK14, NR2E1, FOXM1, HDAC3, NFIB, ETV4, POU5F1, PPARA, MECP2, FOSB, KMT2A, E2F1, TLR8, CAMP, AHR, SON, BRD4, MAX, TFAP2A, SMAD3, PBX2, AR, IL4, NKX2-5, LIN28A, BPIFA1, HEY1, PSMD9, NFKB2, TNFSF12, TLR2, MYC, TCF4, PBX1, CDKN1A, EZH2, PIM1, BMP2, HMGA1, DDX6, TLR4, KLF9, FOS, EPAS1, MEIS1, MYCN, HNF1A, RXRA, HNF4A, MEN1, EGR2, ATF3, TLR7, EGR1, E2F7, RREB1, UBE2I, NF1, PAX5, SIRT1, RBBP5, IRF1, FOXO1, KLF2, ILF3, RBPJ, SMAD4, SRC, FOXA2, NFATC1, LIN28B, HOXB7, BMPR1A, ITGB3, FOXD3, KDM2B, DNMT3A, NOTCH1, CCND1, PTEN, ATOH8, TBX1, SIX1, SPRR2A, SNAI1, MYOCD, HDAC4, FUS, CDKN2A, PELP1, MEF2A, ATF4, EP300, YAP1, TGFB1, POU2F1, SOX4, PRMT5, ETS1, USF1, NOTCH3, KDM5B, BCR, EMSY, TP53, LEF1, IFNB1, HOXD10, TCF3, BMI1, ZBTB16, ELK3, ESR2, DNMT1, ZEB2, NR1H3, CREBBP, PPARG, EHMT2, IRF4, MYOD1, SREBF2, TCF7L2, HOXA10, HSF2, CEBPD, SRSF1, GFI1, KDM1A, EGR3, PLK1, NANOG, NAB2, TP73, YY1, SNAI2, RUNX1, SMAD1, ETS2

Column: 13205_2023_3518_MOESM2_ESM.xlsx-Supplementary_Table_S7-Unnamed_5
Genes (9): NFKB1, ATF3, STAT1, FOS, EGR2, JUN, KLF4, EGR1, PRDM1

Column: 13205_2023_3518_MOESM2_ESM.xlsx-Supplementary_Table_S7-Unnamed_6
Genes (70): MYB, NFIA, PBX1, RUNX1, TFAP2A, SPI1, FOS, NFE2L2, FOXO3, HOXA9, RREB1, TP73, STAT1, HNF4A, ESR1, MYCN, DNMT1, HIF1A, MYC, YY1, REPIN1, EZH2, KLF4, TAL1, MAPK14, ETS2, EP300, E2F6, SNAI1, SMAD3, TP53, CEBPD, CREB1, REST, SP1, JUNB, ATF3, E2F1, GATA2, TCF3, EGR1, NFKB1, KLF5, GFI1, ESR2, CTNNB1, ETS1, SOX9, SIRT1, TWIST1, JUND, BRCA1, MTA1, MXI1, JUN, POU2F1, GATA3, SMAD4, STAT3, HMGA1, REL, EGR2, CEBPA, RELA, SREBF1, NR1H3, POU5F1, BCL6, HDAC1, PRDM1

Column: 13205_2023_3518_MOESM2_ESM.xlsx-Supplementary_Table_S7-Unnamed_8
Genes (268): OAS3, IGF2, ZC3HAV1, GADD45A, DYRK1A, CCL5, MACC1, INHBA, JUN, TRAF1, MAP3K14, MAP2, PSMB9, TICAM1, EDAR, SAMD10, EGR2, TLR2, RSAD2, PIM1, HERC5, SECTM1, INHBB, CD83, GEM, STAT2, NR4A3, EIF2AK2, TANC2, KMO, SIK1, PLEKHA4, TNF, LATS2, SPEN, KRT80, CD274, PTGS2, CCL2, ZC3H12A, ZFHX2, IGF2BP1, KLF4, IRF9, CREB5, TJP1, ISG20, LTB, TNFRSF10B, SOCS2, HSPB8, SAMD9L, IL1RN, IFI44, CREBBP, PARP9, IL1A, SAMD9, NFKBIA, RIPK2, SLC6A4, DUSP8, PLA2G4C, FOSB, HLA-B, TNFAIP2, SH3BP1, DUSP1, CXCL1, HDAC9, MXD1, EIF2AK3, GLIPR1, WEE1, N4BP1, FRMD5, RND3, ICAM1, TNFAIP3, BRD2, PARP10, TENT5A, NID1, ADM, PNPT1, GBP1, DTX3L, TRIM22, PAPPA, CXCL11, SYNJ1, TRIB1, GOLGA8A, SLC25A25, CXCL10, IFITM1, FGD6, TLE4, ANKRD13B, TDRD7, SERTAD2, FOS, FBXO32, EDN1, RRAD, AMOTL2, SBNO2, SERPINB9, CHD2, THBS1, CXCL12, TNFRSF21, RASGRP3, USP31, SLC25A28, STAT1, TSC22D2, OPTN, TRIML2, DUSP16, BACH2, NFKB2, TRIM21, IRF7, IFIT3, IRF1, DUSP4, AKAP12, TNFSF14, ZBTB47, SAA1, LONRF3, PARP14, GLYCTK, OASL, NLRC5, ISG15, CCDC93, MX1, SEMA7A, PPM1K, HIVEP1, CX3CL1, TRIM14, IFIT2, RAB30, UBD, CXCL6, MX2, TRIO, ANKRD1, TNFSF13B, SYNE1, PPP1R15A, RGR, BIRC3, KRT6B, IL12A, IL6, ARRDC2, BCL3, EPSTI1, CD55, NR0B2, FOSL1, HHIP, NEDD9, IFNB1, MUC13, DDX60, ZNF790, DUSP5, DUSP10, BBC3, NKX6-3, FOSL2, PHACTR2, IFITM3, BMP2K, MMP13, IL32, JMY, ZNFX1, CNGB1, IL6R, B2M, NFKB1, IFI16, PTX3, ETV7, ICAM2, PTPN14, IL10RA, THSD7A, PER1, RIGI, HLA-C, RNF213, IFIH1, OAS2, BMP2, GMPR, USP18, ANKRD18A, PIM3, SOD2, SP110, PARP12, TAP1, ODC1, OVOL1, FILIP1L, ITPKC, HES1, TNFSF10, HERC6, COL16A1, SSX2, NEDD4L, HSPA6, AHRR, C3, CCN1, FADS2, IFI6, IFI44L, PRDM1, NR4A1, MAP3K13, KLF6, ASAP1, ATF3, TGM2, IFI27, ZNF79, IFIT5, TNFAIP1, CPEB2, IFIT1, SMCHD1, IDO1, PTP4A1, EGR1, CCNL1, BATF2, CXCL3, RTP4, PMAIP1, GBP4, MAP3K8, CD38, SOCS1, MAP2K1, CCNYL1, SOCS3, COL7A1, NCOA7, DNAJA4, CCL20, DOT1L, SMAD7, CXCL2, XRN1, PLAUR, ZCCHC2, ZBTB10, PLA2G4F, SP100
